Paper: PMC5731922
Gene lists read by software from the paper's tables and supplementary files (Rummagene). Names were converted to human gene symbols, whatever the organism studied; row order is not kept.

Column: oncotarget-08-101899.nxml--Gene_symbol
Caption: to determine the downstream targets that involved in cell apoptosis. As shown in Table **2**  TUG1 regulated targets that are related to apoptosisBCL2BCL2A1PARP2BIRC3BAXMCL1BAK1CASP9CASP3
Genes (9): BAK1, MCL1, BCL2A1, CASP3, PARP2, BAX, BCL2, CASP9, BIRC3
